Source: Rummagene, which extracts columns of genes from supplementary tables. Genes are given as human symbols even where the study used another organism, and not in the table's order.

Genes (10): D2HGDH, FH, GAMT, GATM, GCDH, HTRA2, L2HGDH, MLYCD, MMUT, SLC6A8
Column: 42494_2024_Article_167.nxml-Table_1-Pathogenic_gene

Paper: PMC11960233
